Paper: PMC9232189
Source: Rummagene, which extracts columns of genes from supplementary tables. Genes are given as human symbols even where the study used another organism, and not in the table's order.

Column: mmc1.xlsx-Sheet1-Unnamed_1; mmc3.xlsx-Sheet1-Table_S2_Mass_spectrometry_analysis_of_sperm_SDS-resistant_fraction_emPAI
Caption: Multimedia component 1
Genes (588): AARS1, ABCB7, ACAD9, ACADVL, ACAT1, ACO2, ACOT7, ACOT9, ACR, ACRBP, ACSBG2, ACSL1, ACSL6, ACTA2, ACTG1, ACTL10, ACTL7A, ACTL9, ACTN4, ACTRT2, ACTRT3, ACYP1, ADCK5, AFG3L2, AGPAT2, AIMP2, AK1, AK2, AK7, AK8, AKAP3, AKAP4, AKR1A1, AKR1B1, ALB, ALDH1A1, ALDH6A1, ALDH9A1, ALDOA, ALLC, ALMS1, ALPL, ANGEL2, ANTXRL, ANXA2, ANXA5, AP2B1, AP2S1, APOB, APOOL, ARIH2, ARL3, ARL8A, ARMC12, ARMC3, ASB9, ASNS, ASRGL1, ATP1A4, ATP2A2, ATP2B4, ATP5F1A, ATP5F1B, ATP5F1C, ATP5PD, ATP5PO, ATP6V0A2, ATP6V1E2, AZIN2, BAG5, BAG6, BANF1, BANF2, BASP1, BDH1, BEST1, BSPRY, BTBD16, C1orf56, C4BPA, CA2, CABS1, CABYR, CALM1, CALR, CAMK4, CAND1, CANX, CAPZA3, CAPZB, CCDC116, CCDC136, CCDC27, CCDC39, CCDC40, CCDC81, CCIN, CCT2, CCT3, CCT4, CCT5, CCT6A, CCT7, CDC34, CEP295NL, CES5A, CFAP126, CFAP161, CFAP210, CFAP36, CFAP44, CFAP52, CFAP53, CFAP57, CFAP91, CFAP97D1, CFL1, CHCHD6, CHDH, CIB1, CIMAP1A, CIMAP1C, CIMAP2, CIMIP2A, CLIC1, CLIC3, CLMN, CLPB, CLTC, CLU, COIL, COL12A1, COL1A1, COL6A1, COL6A2, COPG1, COPS4, COPS8, COX4I1, COX6B2, CPT1B, CPT2, CPTP, CRAT, CRELD2, CRISP1, CRISP2, CS, CSE1L, CSNK1A1, CSNK1G2, CSNK2A2, CSNK2A2IP, CSPP1, CUL3, CUTC, CUZD1, CYB5B, CYC1, DAZAP1, DDI1, DDT, DDX3X, DHRS1, DHRS7B, DLAT, DLD, DNAH1, DNAH12, DNAH17, DNAH2, DNAH3, DNAH8, DNAJA4, DNAJB1, DNAJB13, DNAJB6, DNAJB8, DNAJC11, DNALI1, DNASE1L2, DNPEP, DPY19L1, DPY19L2, DUSP21, DYNC1H1, DYNLL1, DYNLRB2, DYNLT1, ECHS1, EDDM13, EEF1A1, EEF1G, EEF2, EFCAB3, EFCAB6, EFHB, EFHC1, EFHC2, EIF3L, EIF3M, EIF6, ELOC, ENKUR, ENO1, EPRS1, EPS15, ERLIN2, EZR, FAAH, FABP9, FAM170B, FAM24A, FAM78A, FANK1, FASN, FASTKD2, FBP1, FHL5, FLAD1, FLNA, FNDC8, FSCB, FSCN3, FSIP2, FTMT, GAPDH, GAPDHS, GARIN3, GARIN5A, GCLM, GDPD1, GK, GK2, GLUD1, GLUL, GNAI2, GNPAT, GPD2, GPI, GPX3, GPX4, GPX5, GRPEL1, GSK3A, GSTM2, GSTM5, GSTO2, GSTT2, GSTT4, GTPBP2, H4C1, HADHA, HADHB, HAGH, HIBADH, HK1, HMOX2, HNRNPA3, HNRNPF, HNRNPH1, HNRNPK, HNRNPLL, HNRNPU, HSP90AA1, HSP90AB1, HSP90B1, HSPA1L, HSPA2, HSPA4L, HSPA8, HSPA9, HSPB9, HSPBP1, HSPD1, HUWE1, HYDIN, IARS2, IDH3A, IL4I1, IMMP2L, IMMT, IPO5, IQCF1, IQCF3, IQCF5, IRGC, ISYNA1, ITGB4, ITPRIPL1, IZUMO1, JMJD6, KLHL10, KPNA4, KPNA6, KPNB1, KRT5, L2HGDH, LACTB, LAMB1, LANCL1, LANCL2, LAP3, LCP1, LDHA, LDHC, LELP1, LEMD1, LETM1, LIN7C, LMNTD2, LONP1, LPIN1, LPP, LRRC1, LRRC57, LRRC71, LRRCC1, LTF, LY6G5B, LZTFL1, MAN2B1, MAN2C1, MAOA, MCTS2, MDH2, MGLL, MICOS13, MLF1, MNS1, MPC2, MROH2B, MT-CO1, MT-CO2, MT-ND4, MT-ND5, MTCH2, MTX1, MTX2, MYO1B, NAPA, NDUFA10, NDUFA11, NDUFA9, NDUFAB1, NDUFB10, NDUFS1, NDUFS3, NDUFV1, NDUFV2, NFS1, NLRX1, NME7, NMNAT1, NRDC, NSUN4, NT5C1B, NUDT18, NUP155, NUP210L, OAZ3, ODAD2, ODAD4, ODF1, ODF2, OGDH, OPA1, OPLAH, OTUB2, OXSM, PACRG, PC, PDCD6, PDCL2, PDE8A, PDHA2, PDHB, PDHX, PDIA3, PDIA6, PDILT, PDXDC1, PEBP1, PFKM, PFKP, PFN3, PGAM1, PGD, PGK2, PGLS, PGP, PHB1, PHPT1, PICALM, PITRM1, PIWIL1, PKM, PLA2G6, PLS3, PMFBP1, PPA2, PPM1B, PPP1CC, PPP1R11, PPP2CA, PPP2R1A, PPP3CC, PPP3R2, PPP4R1, PPP6C, PRDX1, PRDX5, PRKACA, PRKAR1A, PRKAR2A, PROCA1, PROM2, PRPS1, PRR30, PSMA5, PSMA6, PSMA8, PSMB3, PSMC1, PSMC3, PSMC5, PSMC6, PSMD12, PSMD2, PSMF1, PSMG1, PTBP1, PTGES2, PTGES3, PTPMT1, PTPN9, PTRH2, PUDP, RAB10, RAB14, RAB18, RAB28, RAB2A, RAB2B, RANGRF, RBM28, RGS22, RIBC2, RNF138, RNF7, RNLS, ROPN1, ROPN1L, RPGR, RPL6, RPS2, RPS3A, RSPH1, RSPH6A, SAMM50, SATL1, SCCPDH, SCN2A, SDHA, SDHB, SDHC, SDR39U1, SERAC1, SH3GL3, SH3GLB1, SHMT1, SLC16A1, SLC25A10, SLC25A19, SLC25A3, SLC25A31, SLC25A40, SLC25A42, SLC2A3, SLC30A9, SMCP, SMPD4, SOD2, SPA17, SPACA1, SPACA3, SPACA9, SPAG16, SPAG17, SPAG6, SPAG8, SPATA18, SPATA19, SPATA20, SPATA3, SPATA31F3, SPATA32, SPATA6, SPATC1, SPESP1, SPINK8, SPINT4, SPMAP2, SPMAP2L, SPMIP10, SPMIP6, SPMIP7, SPMIP8, SPMIP9, SQOR, SRPK2, STARD6, STK11, STXBP2, SUCLA2, SUCLG1, SUN5, SUOX, TAMM41, TARDBP, TBATA, TBL1XR1, TBL2, TCHP, TCP1, TCP11, TEKT1, TEKT2, TEKT3, TEKT4, TEKT5, TEKTL1, TEX26, TEX44, TF, THNSL1, TIMM50, TKFC, TMCO2, TMEM269, TMEM38B, TMEM53, TOMM34, TOMM40, TOMM70, TPI1, TRABD, TRIM42, TRIML1, TSGA10, TSN, TSSK1B, TSSK6, TUBA4A, TUBB4B, TUFM, TXNRD3, UBA1, UBB, UBR4, UBXN11, UBXN6, UCHL3, UQCRB, UQCRC1, UQCRC2, UQCRH, USP15, USP2, USP5, USP7, VAPA, VARS1, VCP, VDAC2, VDAC3, VPS13A, VPS25, WARS1, XPNPEP1, XPO7, YWHAB, YWHAE, YWHAQ, YWHAZ, ZAN, ZFYVE1, ZPBP
